Paper: PMC3740027
Source: Rummagene, which extracts columns of genes from supplementary tables. Genes are given as human symbols even where the study used another organism, and not in the table's order.

Column: v1.xml-Table_2-Gene
Genes (20): SPINK5, ECM1, CXCL8, MMP12, KRT13, ANXA1, TGM3, MMP1, KRT17, SCEL, KRT4, CEACAM1, CXCL1, IL6, ISG15, PPL, MAL, LAMC2, ALDH9A1, MAEA
